Gene lists read by software from the paper's tables and supplementary files (Rummagene). Names were converted to human gene symbols, whatever the organism studied; row order is not kept.

Genes (8): BCL11A GNG12 HOXA10 IGF2BP3 IGFBP2 NEFL PRDX1 SPRY4
Column: jcm-07-00350.nxml--Gene_Symbol
Caption: (genes) in the feature list yielded by the MCFS method, which are listed in **Table 2**  Top nine genes yielded by Monte Carlo feature selection (MCFS) methodIGFBP2PRDX1NOVNEFLHOXA10GNG12IGF2BP3SPRY4BCL11A

Paper: PMC6210469
